Paper: PMC12836367
Source: Rummagene, which extracts columns of genes from supplementary tables. Genes are given as human symbols even where the study used another organism, and not in the table's order.

Column: NIHMS2115262-supplement-Supplementary_Materials.pdf-3-Fluorophore
Genes (6): CD14, CD19, CD33, FUT4, NCAM1, PTPRC

Column: NIHMS2115262-supplement-Supplementary_Materials.pdf-4-Fluorophore
Genes (14): CCR2, CD14, CD163, CD19, CD33, FUT4, HK2, MARCO, MRC1, NCAM1, OLR1, PTPRC, SLC2A1, VDAC1
